Gene lists read by software from the paper's tables and supplementary files (Rummagene). Names were converted to human gene symbols, whatever the organism studied; row order is not kept.

Genes (679): RDH16 DIAPH3 CMTM3 DNMBP FCRL1 FAM193B DAXX SAMSN1 FKBP4 DDX42 CNOT1 DUSP2 DNAJC6 CMTR1 DHX35 CRADD FKBP5 COX8A COPS2 GPR183 CNPPD1 DDX3Y DEPDC7 GCA ESS2 EMP1 EVI2A FHAD1 DNAAF4 DIS3L CREB3 EIF4ENIF1 EPHB4 DKK3 ENPP3 CHST15 CPOX HCST EXO1 COMTD1 EIF2B2 GDI2 GSTCD EED EARS2 DCLRE1C CYCS EIF4EBP1 F11R DUSP12 CYTH4 DENND6B ERI3 CRAMP1 CRYL1 FBXL15 DTYMK FCMR FPR1 DHPS C9orf85 ELP5 CYFIP1 DDRGK1 DNAJB2 EIF3B CEP85 FHL2 EID3 DACH1 CDK5R1 CIAO1 CSTF2 CMSS1 ERG28 DHRS3 CHML GFOD1 GADD45A ERRFI1 ENPP4 DLGAP1 COPS4 FAM117A DNAJC28 CPM NLRC4 CHMP5 EIF2S3 SIRAL1 KCNK6 CTSD IL12A DHX58 DRC11 CPD CRIP1 GCFC2 RASD1 DDB2 DEXI CRISPLD2 CCR10 EVI2B DSTYK DIAPH2 FYCO1 GGH FADD CSGALNACT2 FOXP1 DDX17 IFIT3 CSNK1E STIM1 EIF4A3 E2F6 EREG CD8B CNDP2 ERI2 CYB5R4 FAM162A CHN2 CTNNBIP1 DTNBP1 CTSZ COPG1 DIDO1 CREG1 DDA1 IL27RA IER3 DPY19L1 FBXO32 C17orf75 CHEK1 DBF4 GLRX EIF3E CKS2 GCH1 ECE2 DPM2 IGF1R CDC45 FDXR FAM220A CXCL3 EPHA4 PTPN18 EIF2AK4 DNAJB9 CD7 GRK2 CFLAR CDK2 FCER1A DUSP5 DDX10 CAMK1D DOCK10 HSPA1L DGKE DDX5 DLGAP4 COASY FKBP11 DDX50 DUSP4 DCTN6 EP400 GAB2 ESM1 EEF1D CORO1B CX3CR1 FAR1 FSCN3 DPP4 FLOT2 CTSS DNAJC10 FAF2 DTX1 EMB SLC43A3 DMXL2 CLNK CYFIP2 ITPRIPL2 DNASE1L1 CDON FBF1 CKAP2L DNMT3A EGR4 DPH2 COPRS CORO1C ELOVL6 CRIM1 CYSLTR1 DVL1 CNTLN LITAF DCTN4 DENND4C CSNK2B LRRC69 DCAF17 CISH GNL3 DCLRE1B OSM DGAT1 CNR2 NCF1 EFHD2 FNDC7 DCUN1D4 FANK1 FGFR1 EIF3J DAD1 DCHS1 EPN2 DPYSL2 GSTP1 GPR107 DCAF10 DENND5A INF2 FBP1 DPY30 MFGE8 RIMKLB DOT1L COA5 FAM89A CCNA2 CHD7 GMFG DFFA CSRP2 CXCR6 SLFNL1 EID1 GADD45B DNAJC3 DYNLT1 DDX39A DNAJC17 MARCKSL1 DHCR7 COTL1 GPR55 FAAH CRCP DCAF8 CTSF CUL4A DUSP16 DCUN1D5 DGLUCY DPH5 FGF9 LRRC28 DDIAS CTDSP1 IGSF11 EIF4E GNL2 DAZAP2 EXOSC7 FGD6 DTX3L CYP46A1 ELK4 FAM204A DEAF1 DDIT4 KCNAB1 DDX28 FCGR1A GAB3 DPP8 DHX30 ERGIC3 EEPD1 GSTM4 CDC37L1 DHRS1 HMGB2 DROSHA COX6B1 FICD DDR1 CRNKL1 CSTF1 DNAJC1 EHHADH EIF1 CHD9 CSNK2A1 CSNK1A1 CDCA3 CYTIP GPR15 DAPK1 DACT1 FCGR2B FAM228B DYNLRB1 ELOB DUSP22 DESI2 CD82 DRG2 DICER1 CTLA4 CLIP1 GGPS1 ELOVL5 FRMD6 CTNNA1 DCAKD COPS5 DNAJA2 CTSA DDX3X LONRF3 COX18 CHIC1 COQ3 EPS8 CEP350 CTBP2 DUSP23 DEK CLSTN1 FBXL3 E2F2 CYTH1 EFHC2 FEN1 CTNNAL1 MAP2K6 CNST CTDSP2 FKBP8 CKLF COX17 HPDL DGKQ FARSA E2F1 CCS FANCC DPH7 DHX37 DAP DAG1 FAM50B FNBP4 FGL2 COLGALT1 GPS1 DSTN CTPS2 NSUN6 FSCN1 CWC22 COL6A1 GGA1 EIF4G1 DZANK1 EIF2D ENTPD6 CSNK2A2 EXOSC2 FCGRT EGR3 DNMT1 CCR5 DNAJC15 E2F8 CRYBG1 DALRD3 CYLD COA1 MALT1 ENC1 CST7 DHFR FOXO1 FBXL19 CPNE3 EIF2S2 FAM124B COQ9 ELK1 CPEB1 DR1 DGKH CLASP1 ELMO1 CYB5R1 ERO1A DESI1 COPS6 CRELD1 CSNK1G2 CTSB EGLN2 DAPP1 EXOSC8 CNOT9 ERCC2 DBI DOCK5 EPS8L2 DUSP8 FAM168B PCNX3 FAM209A COPG2 CREB3L2 GPBP1L1 CPNE2 DCTD EEF1AKMT2 FAM78A CCND3 EMC2 EEF2 DDX1 DDX56 GFI1 ETV3 EEA1 CTSO FES EPSTI1 HLF ENDOV EZH2 CYSLTR2 GRAMD1C DBNL CPSF3 ETF1 DDR2 CIT GPA33 DDOST CTSC E2F7 EBF1 FAM135A LIN7C SACK1G CYB561D2 HADHA DNAJA1 CD38 F2RL1 CFP DCUN1D1 DKC1 EFTUD2 CDCA7 HINFP CHIC2 DHRS13 CUX1 CKAP2 MKNK1 FADS1 DAPK3 LRRC47 DBT KRT2 CRABP2 MGST1 EID2 ZBED11 DDX49 CTPS1 FNTB CSF1 FAM13A DDAH2 ECI1 CETN3 CHRNG FAM24B DHX57 FBXO28 GTF2H3 DIABLO ERO1B GEN1 EXD2 DDX11 ISM1 DDX51 EFHD1 LRRC2 CHTOP CARNS1 DDHD1 FGFRL1 DDX6 DNAH8 HACE1 GDAP1 EZH1 CEP57L1 METTL13 IQCE ERP27 CLTC DBP FH CTSV DCBLD1 GADD45G NAF1 EGLN1 FBL CXCR3 CYP51A1 GAS7 DDI2 FKBPL CWC15 CHCHD4 CYTH3 CDK1 DDB1 DAAM1 DNAAF5 ERN1 FOXO3 EDAR DENND3 CPSF1 FCHSD1 CTSL CLDND1 DDX31 CNPY4 GALNT11 PRKCE ELMOD2 FER CCNY CSDE1 DCTN5 CRYBG3 EVL EMC6 FAIM ECHDC2 ELAC2 FAM107B RASA4 DDX21 DSEL ELL2 ENSA EPB41L2 CMTM7 FAM178B GDPD5 FBXO9 FOSL2 DUSP6 GSPT2 COPE GPD2 CXXC5 EPHX1 LRRK2 CYBB DGKA ERP44 CYP27B1 HCFC1R1 DGCR2 F2R ITGB4 RRM1 CYP2J2 EHD1 DLD ECE1 EHD3 DAGLB DYRK3 CUTA HYLS1 DNAL1 CYB5B COMT COPS3 CTSH DUSP1 FAU KIR3DL1 DERL3 DGKD DMWD DHRS7B DIS3L2 DUSP14 DHX32 CREBL2 DYM COA7 DIAPH1 GAL3ST4 KIF4A CRAT COG7 CETN2 DUS2 FTL ENO3 DUSP18 DNAJA4 DLAT DCAF5 CHMP1A DIP2C DVL2 CTDSPL2 CLEC4E EHD4 DEGS1 IMMP2L EGR2 CHST12 EIF3I ERBIN RUSC1 DGKZ DNAJC2 CRYZ GIMAP4 DYRK2 DENND4A DNASE2 DEPDC1B GLS DNAJB13 PAQR6 SNTA1 CD48 C1QTNF6 ETFA JMJD8 GPRC5B FBXW4 DNAJB11 GCNT2 NHLRC2 GGACT FAM91A1 GLYCTK EIF3F CRTAM EIF2A DCPS FABP5 EIF6 ETV7 DERL1
Column: BLOODA_ADV-2025-015894-mmc3.xlsx-Gene_Sets-Unnamed_39

Genes (662): DNAJB12 FCGR2A CSTF3 EEFSEC FAF1 FBXO27 DCTN3 CITED4 CTNNA1 IFT52 FLVCR2 CLCN5 CORO1A CR1 CNOT6L FTSJ3 EML4 FAM120B DYRK2 GPR155 FCGR2C FRAT1 FLNB DNPH1 DDX50 GIMAP2 NME7 ETFRF1 MUTYH GBP1 CISD1 DEAF1 DPP9 DNAJC17 DUSP5 FSD1 DR1 GINS4 DYNLL2 FOXRED2 CDC20 TSLIG2 ERF FTL SLC8B1 PRKCZ DHRS3 ENDOD1 EIF2A SAP30BP DNAAF2 F2RL1 CXCL2 RNASEH2B DSC1 DPEP2 IGFBP4 DAXX CYB5B FBXL5 FAM174B EYA3 GSAP HIPK3 DSE EEF1AKMT1 ERP29 CST7 EVI5 EIF2B4 CYFIP2 CRIP1 CEP97 RTN4 DACT1 FAM229B FANCL HLA-DMA CUL4A ELF1 DDX60 CRAMP1 GEM GPD1L EIF3D CNTROB ERGIC1 GGT1 DCLRE1A FGD4 FHL3 COTL1 DGUOK CETN3 STMN1 EIF1AY EIF4E3 GSTO2 FHIT FNTB DLD CTBP2 EFTUD2 ERMP1 DGKE GPR171 DENND4A FAM8A1 DBT CTSF FBXO25 DHCR24 FAM169A FAM153A EFCAB14 EIF1AD DUSP12 GMFG EEA1 FOXP3 CRYBG3 DDX3X GCHFR ERCC8 METTL2B CRLF3 MCUB CYB5R3 CSPP1 FBXL3 FKBP11 DPH6 DTD2 DUSP22 GIMAP8 DNAL4 CDYL2 DNAJC4 FAM133B EIF3G FEN1 CYB561D2 DDX28 EIF4G2 CYB5R4 F8A1 ELAC2 CTTN CUEDC2 CHEK2 FAHD2A MAF CYTH1 DIAPH1 EHD4 CLCF1 FCGRT DNASE1L1 ERICH1 GFPT1 CRIP3 EIF4A1 EEF2 ECH1 ENTPD1 EFR3A DMKN MAP3K13 CXCL3 LRRC34 CYTH2 COMT ETNK2 DIS3L EHD1 DCTPP1 CYP4V2 EIF2B5 CFLAR FCHO1 CTPS1 CKAP4 CNN2 EFNA3 DYNC1I2 CSTF2 CTNNBL1 EXT2 DNAJC2 HDAC1 IL4R GADD45G EID3 MAST4 FBXW4 DOK4 EIF4G1 DCAF12 FAM209A FMO5 KCTD21 FLT3LG DNHD1 DENND2D DIP2A DNAJA1 DEF6 DCAF10 CMPK1 DOCK8 FBXL18 DDRGK1 FAM234B DPP3 CDKN2C CPT1A GLUL ELF4 FADS1 IL10RA FGF9 DDIT4 CPQ EEF1D SPATS2L GBP5 KCNA2 GAB3 RIBC2 COX14 DAGLB D2HGDH ETHE1 FAM241A CRAT CSRP2 DONSON FZD3 COMMD1 ZBED11 CSRNP1 EIF2B2 HINT1 DDAH2 PDE6G COX6B1 DNAJB5 CMSS1 CRELD2 DNAJB2 CTR9 EHBP1L1 HMGN5 DVL1 ITGA10 ENPP2 DCPS KLF2 FES CYP1B1 FXN DNAJA2 EGR1 DPP4 ELF2 ELP1 DBI ECE1 DCAF1 DNAJB13 DGKZ CTSS CTSO IL15RA MAN2A2 ECI2 CDC26 FCF1 MSRB2 ESR2 EMC3 CEP164 EEF1G GPX4 C2CD2 CD164 CDCA5 DDX31 DOK2 GAL3ST4 CTSH GREM2 DDX60L GIMAP6 IL17A LYRM4 ELK1 COQ9 DENND5A EIF4G3 EEPD1 MLX FIS1 DENND1A DECR1 EIF2AK2 DAZAP2 CUL4B GRK3 DAPK2 DDX46 DHRS1 GLB1 FAM78A EGR3 CD3E CORO7 DLST EMILIN2 DYM DNTTIP2 GNG10 DHRS13 DHX32 DCK CSK DUSP2 DLG3 CXXC5 DKK3 ELK3 DTNB CCR4 DENND1B DIDO1 LIPT2 PTPN23 ENTPD5 EXTL3 EEF2K FBXL19 ENO1 CSNK2B DDX24 FGFR1OP2 CRYBG1 CHORDC1 DFFB RBM41 DUSP19 EZH2 HLCS ERRFI1 GALNT12 CXCR6 DENND2C ETV6 IL6ST DENND6B E2F4 DNAJC9 EIF3F EMC1 EIF5B DCTN6 CMTR1 ENKD1 CDK5RAP3 FAM114A2 EPB41L4A HEXB EMP1 COA4 FCGR1A CLEC2B GPR65 CWF19L1 LZTS3 CSNK2A1 JMJD7-PLA2G4B FOCAD PACS2 CRYL1 DLG1 DHX15 PARD6G GOLGA7 FBXW7 DNAJA4 DNAJB4 KIAA0825 COIL CITED2 CREBRF ERP44 CKAP2L JPT2 CD84 CSF2RA CTNNAL1 EIF1 GRAMD1B CRY1 DTWD1 EXOG ESPN DNMBP DNAJB6 CMAS CKS1B EMB HOMER2 FKBP4 CARD19 DAP DOCK7 DNMT1 CCNF F5 FBXO45 DHODH COX17 CYFIP1 FASTKD5 IL18R1 CMIP DCTD DNAJC25 EEF1E1 CD40LG DGKA EID2 FADD CAMK1D DNAJC6 DHPS CTDP1 CRNKL1 CIITA FOXN3 DGCR2 DNAL1 KLHL6 FRMD6 DBF4B DERL1 CPOX EBP DUSP11 EXOSC5 DEF8 FAM228B COMMD3 FAM185A EVI2B MAPK6 GORASP2 FEM1B DOK1 CSNK2A2 CLPB EBF1 GALR2 FAHD1 FCGBP DNAJC7 DTD1 EFHC2 EBNA1BP2 MIB2 DTL KANSL1 ERO1B GEMIN2 GPBP1L1 CRTAP DOCK2 ERCC5 CYTIP DDIAS ERBIN CTSW LYPD3 DLAT DNTTIP1 COPG1 DDX11 GMCL1 PTTG2 EHD3 EVL DHRS4 CREBBP FBXO33 COPZ1 PHACTR1 CUX1 HCAR3 CHEK1 GABPA FAM24B FLCN CKAP2 CLIC1 CHST12 DCUN1D3 PHLDB1 DNAAF5 DNAJC21 GBF1 CNOT8 COQ6 EXT1 CTSC CPSF2 DHCR7 DAD1 DFFA DEPDC1B GLIPR2 COMMD2 CYBB RBM43 DDX19B DBP EPS8 COMMD7 FOXK2 CTH DOCK9 CPEB4 DAPK1 FAS DDX3Y HPSE CASS4 GRAP GAS1 DEGS1 GZMB CYP51A1 CDK18 DLGAP4 FTSJ1 IFT38 DHFR DNAJC13 CRABP2 EIF4EBP1 GALNT2 CYP27B1 CNR2 ENC1 INPP1 FARSB COQ3 EMC2 GFPT2 CYSTM1 DHX9 FAM110A CD6 ERP27 COA7 FOXB1 DPY19L3 FOSL1 FER KCNQ5 DIP2B EDN1 DLGAP5 EPHX1 DCAF8 DUS2 DPPA4 DYRK1A CXCR5 GPR146 CDC6 DUSP14 DCHS1 HK3 CROT FBXO3 EIF2AK1 HAAO CYB5R1 ERI1 CUL1 DOHH F11R FAH CYTH3 SNAI3 DEXI CRKL DCAF11 DNMT3A DBN1 EDC4 CST3 NFE2 DDX20 DCUN1D2 ECPAS CHD9 GCH1 E2F7 S1PR2 EED FLAD1 GNG4 DECR2 LRFN1 EML2 E2F2 ENSA CTLA4 EIF4A2 DNAJC15 EIF6 DCTN2 GPAT3 EIF3K EMC7 COX7B DDX18 F2R ELMO1 CYB5A DRG1 FCER1A ERH DAG1 DNAJB1 EXOSC8 DOCK3 DSCC1 DCAF5 DHX33 CPPED1 CLTC FAAP20 CDK5RAP2 CIP2A COPS3 IL17RC DNAJC10 DIMT1 CPEB2 KBTBD3 CYB561A3 EGLN2 DDX47 DCTN5 ECE2 GADD45B DIAPH3 DHRS7 EIF4E CCT6A
Column: BLOODA_ADV-2025-015894-mmc3.xlsx-Gene_Sets-Unnamed_40

Genes (671): FURIN DNAJC27 EEPD1 FCRLB DDIAS DCUN1D3 EIF2S2 DNAJB2 ELL CYB5B HSD17B7 SEC11A DOCK2 MYOF PYGL FCRL1 DDX3Y IL4I1 ELF1 FLVCR2 CUL2 ELP5 DEPDC1B EPOR CPTP FAM91A1 CTLA4 CNIH1 EFCAB14 FAM20B INPPL1 DNAJC7 MCOLN3 FAM220A COX6C DNAJC11 CUL3 EIF2S3 ESYT1 CPSF3 CUL1 DCXR CNN2 EIF5A DOLPP1 DIDO1 FAM53C CWC25 CSDE1 GHRL CUL7 LAGE3 EIF2B2 GMPPB GNLY EIF3G COX17 CYTH3 DR1 EMC10 FAM120AOS DIP2A DSC1 MIB2 DPP4 FAM76A DHRS1 DIP2B CLPP CTDP1 ELAVL1 FBXO43 CTSZ CHAF1A DNAJC9 COTL1 DNAJA3 DXO DNMT3A CDCA5 EVL CTH GBP4 DTWD1 FAM117A RRN3 COMT GPC2 ENO2 DNAJC28 LRRC75A CDYL2 FAM153A DUSP1 PARD3 CH25H GPX7 HPS1 DEPDC5 CRYZ FCER1A EVI2A EEF1G DPH2 JTB DCAF6 SAP30BP CS FRMD4B FAM228B CFLAR TSLIG3A DUS3L DCAF8 GTF2H3 FOSB GCK CEP164 MPIG6B GZMH GNAO1 EIF4A2 EMILIN2 KSR1 DKC1 CEP97 ECE2 DIS3L EHBP1 CNST DTX3L FHOD1 DPM3 FAAP24 RNF144A FHIT DOCK7 HCK DMXL2 DNAJC17 CYP27A1 EEF1B2 ENC1 DCUN1D1 GRK5 DHX35 EGR2 DPEP2 CKS1B EIF2D EIF2B3 EIF1AX CREBBP FCER1G CAMSAP2 KIFC2 CLDN12 CTSV MATN1 DTD1 COMMD1 DHRS3 GNG10 CXCR4 DDX19A MKS1 FOSL1 CLIC1 CSK EIF4G3 DTL COA6 CPNE3 FAM217B CRTC3 ENTPD7 EFCAB11 ELMOD3 DHX58 FAM241A CYP1B1 DET1 CSF1R DCTPP1 FASLG DLG5 DYRK1B MANBA FAM32A CNNM4 CSTF1 MED18 IRF8 CRTAP FAU CTBP2 CNPY4 DYNLT3 EDC4 CTNNAL1 DNAAF4 EPAS1 ENGASE DENND4C DNAJC10 ENTPD1 DIABLO DAZAP1 GSTM3 DCPS CR2 COMMD3 DCAF11 IL17RB CLSPN GPAA1 ESYT2 STX17 FLOT1 E2F7 DDX28 KDM6A NDUFA12 MIF4GD DBR1 DOCK5 DNTTIP1 CD82 DEXI GBP6 DHPS DOHH DCLRE1B DENND3 GPR27 FBXO33 CHMP2A DIAPH2 FGR FASN DMWD CDKN3 DTX2 CSNK1A1 GPRASP1 CNP GOLGA1 MIS18BP1 DTYMK DHFR CYB5A FDX1 DIS3 EXOSC2 DNAJA2 DDX31 DLGAP4 DDB2 F11R CRTC1 EXO1 CUL4A CRY2 HS1BP3 KCTD17 DESI2 GPR68 FBXO22 CYFIP2 FN1 EEFSEC E2F8 CASP3 CDC25C IL1RN EBF1 GANC CUTA EIF3D ENPP2 DSEL DPF3 DENND1B ELOVL5 CYP51A1 DGAT2 MYO10 DOK1 DBN1 CSNK2A2 FOXK1 CYFIP1 FRS3 CDCA8 DPP7 CSTB DCAF17 FAM162A HMGXB3 SART3 COPS3 FUT8 EIF2AK2 FLNB ERCC1 RNF207 C2orf15 DHRS7 ENY2 KLHL29 PTGDR FBXL2 FRMD4A CTSL SPHK1 EIF3I DLK2 GPR132 FAM133B ERI1 VMA22 DIXDC1 G0S2 DOCK8 EOGT COX7A2 CCNI EPPK1 DYRK2 EDARADD SIRAL2 DCTN4 FOXO4 GLUD1 ELL2 DGUOK FBXO34 DCUN1D5 CTSW COL6A1 CXCR3 CTNNA1 DUSP19 EWSR1 DENND5A GFPT2 GLIS3 GSTP1 HDAC7 ENSA FUCA2 HMGCS1 DHX16 FCHO2 DENND6B DCBLD2 EZH2 DDR1 DCP1B PHYHD1 GRAMD4 DCK HNRNPH1 DUSP8 FNDC3A DHX9 GADD45GIP1 CYTH2 DHX36 INCENP EPHA4 ERP27 FOXJ2 EMSY DDHD1 FAM53B CXXC5 EHD4 DNAJB11 F12 GCFC2 DAZAP2 EIF2S1 EML5 DLG3 DFFB GATA3 FLCN IGSF11 HSF2 IRF1 PLEKHH1 ETFB DENND1C FAM107B CSNK1G3 EMP1 INPP4B EIF6 EFL1 EEF2 FANCD2 FAM3A GALC DNAJC2 DMGDH DGKD GBE1 DPCD FAM3C CDC42EP3 FLOT2 JOSD2 EIF3E REM2 DAP EXOC3 DGKA DNAH6 FAM193B ENPP5 EIF2B4 FUCA1 FAAH EXOSC6 DKK3 CYP20A1 DTX1 GNAI1 HDDC3 DNAH8 FAH GDI1 COQ3 FARP1 EPB41L4A DNAJB9 FBXW4 ENO1 DNAJB4 DDX24 KIT DNAJC5 DUSP16 ETNK1 DMAC1 CD3D EGR1 DNLZ DGAT1 DCTN6 DHX33 EEA1 DDX47 FOXN2 EPSTI1 MAML2 ELOVL6 DIAPH1 ELOVL4 GDPD1 EIF4E3 CHCHD3 GRAMD2B EIF2B1 MORC4 DCP1A FAM168A CLIP1 FEM1C CRYL1 CPNE1 DYNLT1 EYA3 ECT2 FBXO3 DDIT4 FTL CYSLTR1 DLX2 DVL3 CIC PLEKHA8 S100P EBP DUSP14 CREBL2 DPY19L1 CD46 ENOPH1 CPXM1 CUTC DENND6A DNAJC13 DIAPH3 DHX32 FADD CRLS1 CORO7 CORO2A EXOSC1 CTSH CRYBG3 DPYD FOS FMC1 DYNC1LI2 E2F5 FGL2 FADS1 PALB2 GPR160 DDX19B DAG1 CSRP1 DALRD3 FNDC7 CLU DOLK DDX50 CCDC88A DFFA EHD1 CYP27B1 GIMAP2 GCSH FXR2 DYRK3 EIF3L FCGR2B FER DCAF16 CTPS1 DTD2 DUSP4 ELAC1 DDX18 FGD1 GMPS FOXB1 GPC3 DPAGT1 EIF4EBP2 ELK3 CDS1 DNAJC15 EBNA1BP2 GLRX3 CLCC1 EPHX1 DICER1 SLC9A8 CMIP CTSS EAF2 CTNS FEM1A DYNLL1 CISD1 ENPP3 ENTPD6 CSNK2A1 FCMR DNAJC21 CHMP4B DUS1L COLGALT1 ELMO3 DUSP11 EID1 FAS DLAT DESI1 DDB1 CYTIP DHRS13 DPP8 EIF1B COPA CPSF7 ETHE1 FZD6 GAS6 DUSP6 DPYSL2 GRN MMP24 CLIC4 DBI DPP3 ECHDC2 EME2 KCNAB1 DERL2 FBXL20 CKS2 ODC1 PIGT GTSF1 EIF5A2 CX3CR1 HIPK2 HNRNPK E2F2 CDK5RAP2 EIF4B DBF4B GPS2 KLRC4 HLA-DQA1 DLL1 CYTH4 ERCC5 EXOSC10 FBXL3 FOXO1 CD7 CRIP1 FRMD8 DUSP2 FKRP HTR2B GZMB DECR1 CUX1 DDX60 FAF1 RBMS1 FCGRT CRIM1 EML3 GPR34 DAB2 DERL1 EPC1 KCNA2 KLHL42 CYBB IL7R DUSP5 CLEC2B ELF4 EXT1 CTSD DPY30 ENTPD5 SNCA CD4 EIF4E FMN1 CHMP4A DNAJA1 DAD1 CRELD2 DNAJB6 FYN FAM43A CTCF IL27RA DNAJA4 FAM8A1 ESPL1 DCTN3 COPS8 CSNK2B EPC2 CPOX CSGALNACT1 MAP3K7CL DVL1 FBRSL1
Column: BLOODA_ADV-2025-015894-mmc3.xlsx-Gene_Sets-Unnamed_41

Genes (690): CSRNP1 DARS2 ERGIC2 CIP2A RENBP CYB5B CRYBG3 DRAM2 IRF4 GALNS GTPBP6 DTX1 EIF5 EHBP1L1 FAM204A FADS1 PARD6B DLG1 CDKN2D EOMES DDX19B DIABLO CUL4A EPHX4 COQ8A CPNE2 DTWD1 CUL3 RECQL5 CUZD1 FAM89A ELK3 IL1RAP EPS8L1 DEPDC7 HCST ENTPD6 FLVCR2 DCK HPS1 EDC3 DHX40 LRRC39 FAH CMTM7 ECI1 COMMD3 ERLIN1 FLVCR1 CYFIP1 CTSK MMRN1 KHNYN DAGLB ENPP4 DNAJC19 ELP3 CELF1 EIF2B3 DERA EIF2B2 DHRS3 GPD1L ELP2 DIP2C PYHIN1 HELB FANCM CNP DDX52 DNAJC5 HDAC8 E2F8 FASLG FAM219B GRINA DTYMK DCUN1D4 DEAF1 ELAC2 DOCK8 SEC23B ERCC2 KRT73 FKBP8 DOLK DECR1 DTX3L DHPS KCNJ14 EPHB6 ELF4 FUS MID2 EIF4A3 CMC2 DYNC1I2 FCHO1 FAM89B ELMOD2 CRADD ELOF1 EIF4E3 DLGAP3 EARS2 ELAVL1 CDC34 FKRP FDPS DUSP14 CYSLTR1 FNDC3B CYP27A1 FH DGKH ECT2 CTU2 PIK3C3 DNAJB4 EBNA1BP2 COMMD10 MORN3 DRG1 CSTF3 DPP3 ESYT1 DPYSL2 EBPL ETFB ELOVL4 CTSZ DNAH6 DHRS13 CSGALNACT1 FASTKD5 FBXO41 DHFR GATD1 ERP44 GID4 CKS2 HEBP1 HECTD2 EEF1AKMT1 CYP27B1 DNAJC7 DIS3L DNASE1L1 ECHDC2 EGR3 EIF5B FBXL18 SARS2 EIF3J DBF4 FKBP11 CSNK1G2 EML2 FCGR1A DLG2 EXOC4 DDX10 FOXP4 F2RL1 GIMAP8 DUSP8 GPR84 MARCKS CSNK1G3 DNA2 FOXO1 CORO6 DGKZ ESF1 FITM1 EIF1AY MYOM1 CYC1 FAM120B GARNL3 EPHA1 DHRS1 GCN1 HNRNPF DDX3X DDX1 E2F3 CD163 DYRK1B IFNG DNTTIP2 MBLAC1 SLFNL1 GCNT2 PLCD4 ECPAS DLG4 DZIP3 DESI1 CPPED1 HSD17B12 EDAR GIT2 FNBP1 DYNLL2 DCLRE1C HSD17B6 S1PR2 HIBCH DENND6B EDEM1 DYM EHD4 HSD17B7 EPAS1 TSLIG3C FAM171A1 TRIR FILIP1L EED F13A1 DENND4A CD7 DDAH2 GCH1 DLX2 GNAL FBXO8 FLT3LG DDB1 DBI GCNT1 FANCI FGR DONSON DNAH8 FMNL3 CYP51A1 DAXX CXCR3 CUX1 ENO2 GGACT DLC1 DPAGT1 DGUOK CEP68 KLHDC2 GRAMD1A GPRASP1 EPC2 FADD GLS JRK COQ10B ENG DNASE2 FUBP1 EDRF1 EZH2 EEF2KMT LAMA2 F12 DUSP1 DENND2D DUSP6 DUSP5 CYP2D6 CRYBG2 DMWD LY6G5C CMTM6 CHST15 FAM174B CYB5R4 SERPINB9 FOXO3 GOLGA4 DHX58 DSEL EZH1 PGAM1 DENND5A FCGR2B FNTB CYB561A3 HEG1 FXYD2 EIF6 EIF3I DIAPH2 CTPS2 DHX57 DSE COL5A3 KIF24 FBXL17 ERP27 DTNB FRMD6 DENND1B CKAP5 TIFA CROT DUSP18 CSGALNACT2 CDS1 EVI5 CHD7 DECR2 DHX30 FRY ESS2 FAM241A EIF1AX CD40LG DENND1C ELMO1 FOXRED1 MT1F FUT7 GAA DNAJA3 HMGB1 CTSH SIRAL1 GREB1L CWC15 FOCAD CXXC5 DUSP7 DDRGK1 DGCR2 DEPDC1 FBXO33 DBP ITGA6 EIF1 CXCR4 ID2 CST7 SPATA2 CYBB DRG2 EFCAB12 DCTN5 FLNB DUT RIBC2 GTF2F2 EMC1 EMB GLB1L EVI2B HEATR4 EDF1 EPB41L2 EIF4A2 E4F1 CHCHD7 FAM53B CRIPT SACK1G COQ8B ENOPH1 DDIT4 CRYZ EPS8 EPHA4 EXTL2 CYBA EIF4H CORO1C CEP350 CLCC1 FAM8A1 FOS ITIH4 IL17RB DDI2 CHST12 ENTPD1 DNAJC9 GIMAP4 FBXL5 HYLS1 DEPDC1B DDX11 EVPL DNAJB5 ENC1 DNAJC21 GHRL GP5 FAM161A GOLGA7B IFI30 DDX19A GABBR1 FXYD1 ENO1 GBP5 HAUS1 CYTH3 DAG1 CTSA DGKE PAFAH1B3 DLK2 DMAP1 EXOSC4 DNAJC11 DNAL1 LATS1 CREG1 SACK1F GCAT FBL CRTAP DPY19L3 CSNK1A1 CPNE3 ENPP2 CHD1 COTL1 DGAT1 FAM234B NRCAM GALK2 SELP EHD3 FCGRT CSTF2 EDN1 CCDC15 DDB2 COX18 FBXW2 DPY19L4 ELOVL6 DPH5 FAM107B EHBP1 EXOC7 CHMP5 PLLP FOXJ1 GBA2 CTPS1 EGR4 EHD1 CUTA ERCC6L2 DUSP2 EIF2S1 FLT1 FBXO21 EAF2 FXR1 DCPS PLIN5 EIF2D DAPK1 DNAJC6 DOT1L FYN DIAPH3 DBR1 GTF3C2 DCTPP1 FTL DHX36 IL4R GADD45A DDX27 DPH2 DPM1 GNA15 INPP4B FER ELL DACH1 CTCF FBXO28 CLASP1 FLOT1 CTLA4 GEM EXOSC8 FICD ELF2 DYNLRB1 GABARAP CDK1 EIF4G2 FAM169A FBXO34 LIMK1 EIF5A2 EXOC2 CRTC2 FGGY EVL DNM1L GABARAPL1 CUBN EIF3H FNIP2 DDR1 DDIT3 ENGASE CTSL GGA2 FBXL12 EGR2 CSNK2A2 EIF3C CLEC2B KDM5C KCNH3 DMXL1 DCLRE1A DPH7 CASP8 DCTN4 DLG3 CORO7 CNIH3 DPY30 FAM13B FLAD1 ELAC1 LAP3 DNPEP EFNB2 CYTH1 FGD1 DNAAF2 FEM1A EFCAB14 CSTF2T FAM43A DYNC1H1 DUSP4 CCR6 DNAH17 MRPL14 GTF2E2 EMILIN2 DOCK5 FAM111A EPS8L2 DSC1 DNAJC25 FOXN2 GNG11 CNIH4 DGKA MAT2A DPP4 GFM1 DLGAP5 GALM CTDSP2 F8 ETS2 CXCL3 GABPB1 HERC5 DHCR24 FASTK MPP2 GART DENND2C EEF1AKMT2 EMP1 COQ2 CNPPD1 DNMT1 CSF3R DUS2 EIF3D FAM78A CTC1 ERI3 DNAJC4 DLGAP1 DCLRE1B DKK3 GPLD1 DGLUCY DNAJB14 CYLD CTR9 DLD CTSV CTDNEP1 CRK CD8B DNAJB9 EBP CYB5R3 SCN8A GZF1 FCER1G FCMR MTFMT EIF3L EPHX1 NOM1 TSLIG3B CUL2 GNAQ DIP2B G3BP1 FKBP5 COX6C GTSE1 CPT1A CRYZL1 GRAP2 DUSP22 ELOVL1 GADD45B EFHD2 DTNBP1 EMC9 MAP2K6 EIF2AK2 DVL2 CRIP1 DOCK11 FBXO30 ECE2 ING1 GPR157 NAT10 CREB3L2 ECHDC1 DNAJB1 FN1 CTNNA1 CRYBG1 ELP4 ENTPD4 CNR2 FOSL1 CAMTA1 SIRAL2 GNMT CXCL2 FAM178B FIGNL1 G0S2 ESM1 EIF3K MLANA FES DNPH1 DHX8 GSTO1 ISG15 DOK2 HSPA4 EMC2 MEFV KIFC2 STX1A DIP2A GRK2 CSE1L CTSC EMD DUSP16 GPR18 DPY19L1 DNAJB11 DERL1 ETF1 C4orf36 EIF2AK1 DNAJC8 CD96 EIF2AK4 DCAF1 ELL2 DNAJC1 CSNK2B FKBP2 RNF19B
Column: BLOODA_ADV-2025-015894-mmc3.xlsx-Gene_Sets-Unnamed_42

Genes (684): FDPS DLG2 CYB5R1 RILPL2 DLG3 DNAJC15 DPYSL2 ENOX2 ENG HDAC5 LAMA5 FIS1 FAHD1 EEPD1 EXOC7 CREB3 GLB1 ENPP2 ERVH48-1 E2F8 FBXO31 DUT DENND6A EDAR GGA1 FBXO21 KIF3C EPB41L2 DUSP5 SDCCAG8 FLOT1 DNAJC28 EMG1 IQSEC1 EHMT2 FAM204A KDF1 DNAJC8 CMTR1 DPH6 DNAJC10 DCAF12 HILPDA LY86 EPDR1 SEC24D DNAJA1 DIP2B DUS1L DENND1C ERP27 ELL DBF4 GCH1 FHIT LBR DDX24 CTBS HDAC9 DHDDS CYFIP2 GLMP DOHH CNOT7 HLA-DQA1 DUSP14 DOCK2 FOXK2 DESI1 FBXO45 ELP4 DHRS1 ESCO1 CDCA5 GBP6 DBR1 TSLIG3B CSNK1G3 C9orf85 FLNA EXOSC9 GAS1 CLPB CSGALNACT2 GAS2L1 JMJD4 DRAM2 CTBP2 EHD1 CPSF4 EDRF1 DLG1 DENND3 EIF3M DTWD1 RRP9 HIF1A DDR2 HEBP1 DAP GADD45G D2HGDH SPATS2L CYLD GSTK1 DDT EPHX2 DHRS7B DCK GPR174 GEMIN4 PYCR3 DVL1 DNAH8 CD300C EED RPL23A E2F7 HSPBAP1 DPEP3 FNBP1 CKB EBP DGAT2 PPM1L F2RL1 NCKAP5L DUSP10 DEPDC7 GPR107 FRMD6 DNHD1 GZMM HFE DNAJB4 CYBB DUSP8 FCGRT FDXR ETFBKMT ETV6 FNIP1 FASTKD3 EXT1 FUT7 KIF20B ERGIC1 EFNB1 TAF15 EXPH5 COX7A2L GALE ENC1 EMILIN2 EXOC1 FAM168A ENTPD7 ELL2 DNAAF4 EGR1 DPP4 EFTUD2 GMIP ERF DPP9 GDPD5 ERG28 CYTH1 INPP5A IGSF9B DNAJA3 HSDL2 FUS DDX19A GNRH1 ERCC5 CSTB DTNB HMOX1 DOK1 GAMT FARS2 CTSC DIP2A DTNBP1 ERAP1 CYP27A1 DUSP16 EBAG9 DYSF CYP2E1 CYB5B DHCR24 DECR1 DAGLB FRMD4B CTSW DAPK2 FLI1 ERGIC3 HERC2 GPAA1 EXTL2 CPT1A DHX33 DEPTOR GBA2 DGAT1 GABBR1 EMB DYM GLIPR2 GCC1 DSCC1 CYP2D6 CDK2 GBP2 HEMK2 CWC22 DIP2C DDX10 CUX1 PARD6G GPR160 CTNNA1 ERAL1 RAB2B EIF2D EMC4 EFHD2 DNAJC19 DYNC2H1 DPP7 CORO1A EIF2AK2 EID2 CENPB ELOF1 IPCEF1 LDB1 EIF2B2 CTSF DYNC1H1 FAM178B DHX34 FARP1 HSPA13 FIGNL1 EMC2 FBXL4 GATAD1 CYTH2 DGLUCY DIS3 ERN1 FBXO25 ERRFI1 ENOPH1 GNG4 ELOVL4 DDB2 PLXDC1 ECPAS DLAT ELK1 FLT3LG FLYWCH2 ERMP1 DNAJC16 CXCL3 SCARF2 ELF2 MT2A DDX39A DUSP1 POLR1A DDX41 FUBP3 CRIM1 DBT CEP95 DEPDC1 GALK1 DCAF1 GFI1 GINS2 CCDC152 FAM220A DNTTIP2 CXorf38 DRG1 EIF3I DCPS GGCX ERH RIT1 DEK DNA2 EEF1B2 GYPC CRTAP GEN1 FDX1 DUSP4 FAU DYRK1A NDUFAF8 DOK3 EIF3F KMO FBXL19 CST7 MINDY2 CUTC FAM216A DENND5A GTF3A JRK DDX3Y FYTTD1 CTPS2 FXR2 GZMK GADD45A FANCL ELF4 ELOA CYTIP MPP1 CTDSP1 GCLC HYAL3 ESYT2 FDFT1 FASLG FAM162A GAS6 EIF4G1 ISG20 EML3 ID2 DTX1 DTX3L IL17RC DHX40 EEF1E1 FRAT2 DNMT1 LMF2 FAS FBXW7 CD44 FBXL20 CNDP2 HGS GRHPR DHX15 EMD DAD1 ECHDC2 DCP1B CLDND1 GRK4 ELP5 CHCHD10 GPS2 CNP SLC16A7 DPF2 GCNA CD36 FANCI FAM110A FOXP1 DHFR ESYT1 ERICH1 COASY CSNK2A2 NUDT8 FOSL2 IFFO2 ENY2 DDX1 ENPP4 COQ10B EIF2AK4 FILIP1L CUL2 DUSP23 CTSH FAM241A EIF3D DACH1 CTLA4 DHX57 FYCO1 FOS FADS3 FHL1 DDX6 KCNAB1 CYP51A1 DNAJC7 HBEGF DDX18 EPN2 CKS1B DHRS4 GSPT2 FPR1 MPRIP FICD DCUN1D3 CYFIP1 DERL1 DHX32 DHX58 ELMO2 GALNT10 EPB41 FAM107B EWSR1 EPPK1 GPD1L ECSIT COQ8A EPHX1 FAM13B DUSP12 CDK2AP1 EDEM2 CUL4B GPM6B DERL2 DYRK2 DPM3 FGD3 DDX27 CTSB FBXO33 FGD1 ETNK1 FAM219B HJURP EPC2 CTSD HERC5 FCMR EGR2 EEA1 EIF3B EHBP1L1 FANCA DCTN3 EIF2B3 LSM11 DOK2 GPR61 MSANTD3 FITM2 KXD1 DPH5 DAZAP2 DBI ITIH4 EIF2S1 EPM2AIP1 ESCO2 FAM117A GALNS FRAT1 HCST JAML CREBL2 ELOVL6 SIRAL1 MTHFD2L IGF2R DEXI EIF4EBP1 DRC8 CPQ KDM8 ELMOD3 EAPP F2R CHD8 EVI5 DET1 EIF2B4 HERC6 FAM32A EIF2S2 DCTPP1 DAPP1 DYNLT3 EVL EID1 EVI2B ENTPD5 FAM174A DCP1A EREG DTL FBXO40 CEP68 EBNA1BP2 COMMD1 ENTPD1 CHST7 FABP5 GLA CTDSP2 DNASE1L1 GAB3 DDX3X FEM1C HDHD5 DDX21 GCSAM EEFSEC ETFRF1 DYNLL2 FOSL1 FAHD2A DNAJC2 GPR183 FBXO9 DLX4 FBXL6 EMC8 DPY19L1 MCAM CYB561 F13A1 DDX11 CPD DDX50 HMGXB4 SACK1G FZR1 HIGD1A DNAJA2 EMC9 EPHB6 GIPC1 IFIT5 ELOVL1 TREML2 GAS7 GRIPAP1 ECI1 EMP3 HIVEP3 EFNB2 PEBP1 GARNL3 CHD9 EIF4G3 EFHC2 DPCD DNPEP DYNLL1 CAPRIN1 ENDOG ELK3 FXYD1 EIF1 DHTKD1 MOSPD3 ETFB FKBP15 ETS2 COTL1 EGR3 CLCN7 CSNK2B EEF2 FAM185A NT5C1B GCFC2 COX16 CREBRF DLGAP4 MS4A7 GPM6A EIF3G PGD FBXO46 FBXL8 ECE2 FAM135A DLD MPV17L2 TMCC2 DENND1B GPR146 EXOC4 DISP1 ZBED11 EFEMP2 DDIAS FKRP FSCN1 GRAP2 LMOD3 CORO2A ERO1B DYRK3 GPRASP2 SMAP2 EIF3J CXCR3 FDX2 CD8B DIAPH1 G6PD EDEM1 IL1RAP DHRS7 KLHL24 GGACT EIF5 ECI2 EEF1G GALNT2 FNTB HPCAL1 CXADR IQCB1 FBXO22 FCHSD1 HSPA8 EDF1 CLNS1A FPGT CPEB1 FOXN2 DNAJC13 ELAC2 CYB5R4 DUSP6 DGKA GID8 DDOST CTSO G0S2 CSRP2 ERP44 GNG5 EIF4A1 SLC23A1 FAM8A1 FADS2 DNAJC3 DNAJA4 LRFN1 DDIT3 CYTH4 DENND4C EML5 DOCK8 CETN2 ENTPD6 FTH1 CPNE3 DVL3 GSE1 SAMSN1 DOCK5 CSGALNACT1 ELMO1 DNAJB11 SIRAL2 LEMD3 GAA EGR4 CC2D1B FADD DDX23 FAM234B CPPED1 DPP3
Column: BLOODA_ADV-2025-015894-mmc3.xlsx-Gene_Sets-Unnamed_43

Genes (694): FNDC3B ERRFI1 FLNA DPAGT1 CRIM1 DBI RDM1 HS1BP3 CTLA4 EMC4 MSMO1 LGALS3BP DIMT1 CLDND1 GABARAPL1 CTC1 FAR1 DTX1 GEMIN5 NDRG3 ZBED11 HIGD2A IDI1 GPN1 GRPEL1 HSF2 MST1 CCDC136 ELF4 IKBKB EIF3I F13A1 MTHFSD DUSP8 DUSP14 EPS15 CITED4 LRRC23 DLX2 ELL2 DLAT FUT4 HAL ELOVL6 EMILIN1 DNAJA1 DMAC1 DCUN1D1 DOCK5 ELAVL1 DMWD CTPS2 FYTTD1 IFT80 ENPP4 GART KLHL29 CYP24A1 DENND3 DR1 ENO1 EREG DLG3 EIF1AD DPY19L4 EMC6 GATD1 EIF4H DHX58 FEM1A GABBR1 RPL36A FAM53B GMNN EDARADD MCM3 CPVL CRIP1 EPHB6 GOLGA7 GPX2 NLK EAF2 DDX55 ECHS1 DOHH ENC1 DAPK2 DUSP1 DRAM2 FBXW11 DOCK7 ERCC6 CPPED1 DPY19L3 FURIN EMC8 DNPEP FASLG ELP5 DIAPH1 POLQ FBXO6 IQCH FBXO4 DLD DYNLT1 ETV3 DNAJC24 DDIT3 FOSL2 ERCC2 EFL1 EIF5 DUSP23 GRAMD4 FXYD2 ERCC6L2 GRINA TET3 EXT2 EML4 DPY30 KALRN TSLIG3A EIF4A3 CXCR5 DZANK1 FGGY FERMT3 IL17RE EEF1E1 EBNA1BP2 EOMES ELF1 DNAJB11 IL17RA LOXL1 DEAF1 FAM114A2 EHBP1 DCTN2 FAM120B TSLIG3C CWF19L2 HACD2 HOMER1 LGALS8 DYRK2 DTWD1 FAM168A EWSR1 FBXO36 DNA2 DYRK3 EXOSC10 FAM162A ECT2 KCTD7 DCUN1D2 SCN8A EGLN3 EVI2A CYP51A1 CYB5B FCHO2 CRELD1 FUNDC1 GIMAP7 EIF5A2 DUS3L CPEB3 EYA3 EEF1AKMT1 FARP2 EXOSC8 DFFA ELAC2 CYP20A1 GALNT2 DHODH CDK2AP1 DPP3 GCSAM DEGS1 GIPR PARP3 DDX11 DSE DIAPH3 KCTD18 GBP5 FAM89A FAM222B CTNNAL1 FAM124B ERI2 DENND2D CAMK1D FNIP1 SAP18 ETFB MPG LYSMD2 DNAH14 ERBIN FPR2 HP1BP3 COX7A2 F2RL2 DUT FBXO31 ETS2 EIF2S1 CRELD2 GPBP1L1 FUBP1 FBXW2 CTSC DOCK10 GAL3ST4 LRP2BP EMP1 ESCO1 DOCK8 CNP LITAF DAZAP1 DDX3X DSTYK DEPDC1 E2F6 DAP3 GNPTG FAM149B1 ESR1 F8 HEBP2 EMP3 PRDM11 FKBP7 ERCC4 CSE1L EIF2AK4 FOXP3 DPP8 GNRH1 GADD45GIP1 EPHX1 FEN1 FRS3 SEC61B ERGIC3 SBK1 CYBA FOXO1 FAM177A1 IRS2 EXT1 ENTPD6 DCK DPCD NPL EGR4 FBXO32 EPB41 GBP2 CYTH3 GFI1 DNAJB12 DHX30 ERCC5 ERP29 SMC1A FXR2 MYO1D EXOC1 CNIH4 CYP4V2 F2R EFCAB14 ELAC1 CSTF2 ETF1 FERMT2 CCDC180 DERL3 DNAJC21 DHX32 FASN DUSP10 FCGR1A GRAMD1A GP1BA ERP27 NEK6 COX17 EIF5A GHITM EGR3 DHCR7 F5 EEF1D DGAT1 IL16 FBXL14 CXCL8 GINS3 ESYT2 FOXO3 DCP1A HFE LZTS2 GABARAPL2 FPR1 DDA1 DDB2 DNAJC1 EAF1 DTD2 DENND5A DESI1 DDX1 GOLGA3 DDB1 DUS4L IFT81 HBEGF DDX52 CTPS1 DPP7 FGFBP3 DDX19B E2F8 EIF3D GID4 KIF9 CES1 GPATCH3 DCP1B CD6 CTSB GFOD2 EIF3J CREM MPZL3 GPRASP1 EEF1G DCAF12 ELMOD3 DDIT4 DYNLL2 NXPE3 DRG1 DNAJC10 DECR1 GCNT1 ITGAE FRAT1 EFEMP2 EIF6 DHPS CARD6 CUL4A GNAI2 GIMAP4 COX6A1 GALT EIF2S2 DDR1 ENPP2 HSP90AB1 FAM78A DUSP16 GGH EPC1 DNAJB6 GPN3 DMPK HINT1 FAM50A SPCS2 GPSM1 EFHD1 ETHE1 ERI1 GMFG GADD45B PPP2R2B IL18RAP DLL1 EXOC2 FCGR2B DTNBP1 ETFBKMT HACD4 DCUN1D3 ERG28 DDX3Y CDC26 EIF3K DYNC1LI1 CSNK2A2 IFIH1 ECI2 SMIM29 DERL1 MX1 CRB3 ERLIN1 SPAG4 FUT8 EFNB2 LDLR GPSM2 CTSA EIF4G1 DDX50 DDX47 FKBP1B GRAMD1B KIF1B GOSR2 EGR2 EIF3A FDXR GFER CHD9 CLIC3 DNAJB1 HDDC3 CTSO FARSA DPYSL4 EFNA1 DCAF15 EFHB DPYSL2 DNM2 DNAJC15 FYCO1 DDX39A EIF2AK2 E4F1 HJURP IL12RB2 EBP DIAPH2 HK3 EFR3A DNAL4 CLSPN FECH IMPA2 E2F1 GAA ELMO2 FCGRT DGKH GCH1 GATA3 CXXC5 ERP44 DENND4C GSTM3 FCHO1 FKBP5 DBT KHK G3BP1 GAB2 FYB1 DUSP3 CNST ELP2 CLPP EBF1 DUSP4 FLCN DGLUCY GPI DERA EXOC7 FMN1 CHIC1 FAM120A ENO2 DIABLO DAZAP2 EHMT2 EMB ELOA GNL2 DRAM1 EZH1 GDPD5 DHX9 EPHX2 DDX39B FAM171A1 DDT COMMD4 GLCE ELF2 CIC FBXO7 TATDN2 SEC11A GNA12 FAM117A GLUL PON2 DNPH1 HSPBAP1 ICOS EIF2A FCRLB EHBP1L1 FSTL3 FOXO4 CST7 ENO3 DDX6 DET1 DBP CUTA CDKN2C DDX59 DCAF7 GALM FXYD5 DHRS4 EPHX4 DDX41 EVC DUSP11 GBP4 CSNK1G2 CXCL2 E2F5 CHKB CHERP DUSP2 GIMAP1 FOS EDN1 DNMT3A HILPDA FAM234B GIGYF2 FBXW4 FBXO11 CD79A DGKD ECPAS HELZ2 CSNK2B FAM107B HPGDS E2F3 EIF3F CYB561A3 FTSJ3 NTNG2 DUSP6 RNF141 EBPL FOXJ2 DCTN6 FAM204A FAM13B ERC1 DOCK11 ERGIC1 DAAM1 COTL1 COASY LAMA5 EDEM2 EI24 GAR1 DCAF17 G6PD FNTA CYTH1 GALNT1 DNAJB2 DYRK4 EIF2B2 GTF2H1 FAM241B DUSP19 CNN3 GFPT1 EXOG FAM228B RIMKLB DTL DDX60 ENG FGFR1 DLGAP5 ERH EID1 DYNLRB1 MGAT1 HOPX ENTPD5 GTF2H2 CYBB GALNT10 EHD1 EPS15L1 DOK3 GOPC ESM1 GEMIN2 DNAJC17 DNAJC5 GGCX EPS8L1 EPC2 IER5 CREBL2 FUT2 DNMBP FAIM DDX28 DHFR CD5 MVK CTCF HSPB1 GAS6 FNTB LDLRAD4 CLK1 FGFRL1 EEFSEC TMEM217 GPANK1 CXCR4 DENND1C GPR68 IL7R GCAT FADS1 ELP3 EDAR CYB5R3 EML2 HLA-DRA DHX33 RAB9A CTBP1 FBXW8 DSCC1 CKS2 CR2 ESYT1 DSTN DESI2 ELOVL1 GLCCI1 EPM2A DNAJB9 FBXO45 CDK1 HERC5 LILRB1 LATS2 EML3 EXOSC5 COMMD3 EGFL8 GADD45G DDIAS CREB1 DPY19L1 DHDDS EVA1B FIG4 HEATR1 ERLEC1 FOXP1 FBXL5 FBXL17 GADD45A DVL1 PLD4 GLA MARCKSL1 HLA-DMA GABPA
Column: BLOODA_ADV-2025-015894-mmc3.xlsx-Gene_Sets-Unnamed_44

Paper: PMC12305223 (part 6 of 27)
